Paper: PMC6308127
Gene lists read by software from the paper's tables and supplementary files (Rummagene). Names were converted to human gene symbols, whatever the organism studied; row order is not kept.

Column: Table_1.DOCX-0-Abbreviation
Caption: In order to assess if AG 2-**1**  Click here for additional data file
Genes (5): ASAH1, APC, F2, PC, PACC1
